Paper: PMC6707695
Gene lists read by software from the paper's tables and supplementary files (Rummagene). Names were converted to human gene symbols, whatever the organism studied; row order is not kept.

Column: bmjopen-2018-024452.nxml--Unnamed_0
Caption: with cognitive impairment and 1 carer. The characteristics of GP participants are shown in **table 1**  Characteristics of participantsGP1GP2GP3GP4GP5GP6GP7GP8GP9GP10GP11GP12
Genes (7): GP9, GP6, S100A10, GP2, GP5, GTPBP1, CD36
